Paper: PMC12754495
Source: Rummagene, which extracts columns of genes from supplementary tables. Genes are given as human symbols even where the study used another organism, and not in the table's order.

Column: ab-25-0014.nxml-Table_1-Gene
Genes (12): ACACA ACOX1 ACSL1 ANGPTL3 EHHADH FABP7 FASN FDFT1 FOXO1 PLIN2 SREBF1 VCP

Column: ab-25-0014.nxml-Table_3-Gene
Genes (70): AACS ACAA1 ACACA ACACB ACOT12 ACOX1 ACSBG2 ACSL1 ACSL5 ACSL6 ACSM5 ADGRF5 ANGPTL3 ANXA13 CERS6 CPS1 CPT1A CRAT CREBL2 ECI2 EHHADH ELOVL2 ELOVL5 ELOVL6 ELOVL7 EPN3 FABP3 FABP5 FADS1 FADS2 FASN FDFT1 FTO GNLY GNPAT GRHL1 HAO2 HSD17B12 INSIG1 IRS2 LDLR LIPG LPAR3 LSS LTC4S MCOLN3 MELTF MTTP NR1D1 NR1D2 NSDHL ORMDL1 PDK3 PDK4 PGP PID1 PISD PLA2G3 PLCL1 PLEKHA8 PLIN2 PLPPR5 PRELID3A SCD SEC14L3 SERINC2 SPTSSB SREBF1 SREBF2 VLDLR
